Gene lists read by software from the paper's tables and supplementary files (Rummagene). Names were converted to human gene symbols, whatever the organism studied; row order is not kept.

Genes (25): ATL1, MCTP2, PTPN1, JPH3, INPP5K, VPS13C, REEP2, VPS13A, JPH1, RYR2, RTN2, BNIP1, ARL6IP1, ATL3, TBC1D20, VAPB, SPAST, REEP5, UBR4, RTN3, MFN2, STIM1, STIM2, RTN4, REEP1
Column: fnins-14-00048.nxml--Protein
Caption: role for tubular ER is also implied by the genetics of some neurological disorders (**Table 2**)  Tubular ER-related proteins associated with neurological disordersARL6IP1Ataxin-2ATL1ATL3BNIP1INPP5KIP3RJPH1JPH3LunaparkMCTP2MFN2NAGp600PTP1BRab10Rab18Rab3GAP1Rab3GAP2REEP1REEP2REEP5RTN2RTN3RTN4RyRSec22bSec61βSeipinSERCASigR1spastinSTIM1STIM2Syntaxin14TBC1D20VAPBVPS13AVPS13C#VPS13D

Paper: PMC7025499
